Source: Rummagene, which extracts columns of genes from supplementary tables. Genes are given as human symbols even where the study used another organism, and not in the table's order.

Genes (248): AARSD1, ABHD2, ACTR3B, ADAM9, AGFG1, ALS2, AMFR, ANGEL2, ANGPT1, ANO6, AP4S1, APOOL, AQP1, ARRDC3, ATAD3B, ATP10A, ATP6V1C1, BACH1, BAG4, BCAN, BFAR, BHLHE40, BOD1L1, BRDT, C11orf65, C1orf21, C2CD2, CACYBP, CAMK2D, CAPZA2, CBX2, CCDC117, CCDC138, CCDC47, CCNT1, CCSAP, CD164, CD55, CENATAC, CFHR1, CGA, CHD2, CHMP2B, CKAP4, CKMT1B, CLIP1, COASY, COL4A3, CORO6, CRIM1, CSNK1A1, CST6, CTBP1, CTDSP1, CTNNBL1, CTSZ, CUL3, CYSLTR1, D2HGDH, DBF4, DDHD1, DLX5, DNAJC27, DOK3, DRC9, DST, EBI3, ENG, ENO3, EPO, ERGIC1, ERGIC2, ERP44, ERRFI1, ETNK1, EXT1, EZR, FAM120A, FAM3C, FAM91A1, FANCI, FASTKD4, FBXO36, FDX1, FGFR1OP2, FKBP4, FLOT2, FLT1, GABRE, GDE1, GDPD1, GDPD5, GLRX, GLUL, GRHL2, HAUS4, HDAC4, HERC4, HEXB, HIGD1A, HK2, HMGCS1, HMOX1, HNRNPH2, HSP90AA1, HSP90B1, HSPA5, HTRA4, IL1RAP, INHBA, INSIG1, IPO7, IQGAP1, KAT6A, KCNMB4, KIAA1217, KIAA1586, KIF2A, KLF5, KRAS, LDHA, LDLR, LGALS8, LIMCH1, LIN7C, LMAN1, LNPEP, LONRF1, LRRC1, LRRC3, LYPD3, LYPLA1, LYSMD3, MAFF, MAN1A2, MARCHF7, MBD6, MC1R, MPHOSPH6, MREG, MRO, MRS2, N4BP3, NCKAP1, NDUFS2, NECTIN3, NIN, NPTN, NRIP1, NT5E, OTUD3, OTUD4, OTUD5, PAM, PARD6B, PATJ, PDCD11, PDCD4, PDE4DIP, PDIA3, PDLIM2, PDS5B, PIK3CB, PILRB, PKIB, PLIN2, POLR3A, PPIA, PPM1A, PPME1, PPP4R2, PRKAR2A, PROCR, PSG3, QKI, RAB6A, RADX, RALB, RBAK, RBBP4, RBBP6, RC3H2, RHOU, RPN2, RRP15, RSL24D1, SAFB, SAMD15, SASH1, SAT1, SETD9, SF1, SH3BP5, SHPRH, SIK2, SLC16A3, SLC19A3, SLC30A1, SLC35F2, SLCO4A1, SMC2, SMCHD1, SMNDC1, SNAPC3, SOX4, SPTLC3, SRPK2, SSBP1, ST13, SWAP70, SYNCRIP, TBK1, TLK1, TMEM45A, TOR1AIP1, TPBG, TPD52L1, TPI1, TPM1, TPM4, TREM1, TRIM24, TRMT9B, TTI1, TTL, TUBA4A, TVP23B, UBE3A, UCHL3, UFM1, UGP2, VAPA, VPS37A, WDR31, WDR89, XG, YBX1, YIPF4, YWHAG, ZBTB20, ZBTB35, ZC2HC1A, ZDHHC20, ZNF251, ZNF514, ZNF766, ZNF791, ZNF83
Column: pone.0003905.s002.xls-Suppl_Table_IIa-Unnamed_27
Caption: were expressed at a sufficient level to be detected in our microarray experiment (Supplemental **Table S2a**)  Table S2A and S2B: Data for correlation analysis transcriptomic data from two experiments (effects of preeclampsia, and effect of gestation time) compared with STOX1 effects(0.24 MB XLS)  Click here for additional data file

Genes (238): ABL1, ACAT2, ACTN1, ADAM9, ADGRF5, ADH5, AIG1, ALDH2, ALPP, ANGPTL2, ANKH, ANKHD1, ARHGAP10, ARHGEF26, ASS1, ATP1B1, ATP5F1E, BAMBI, BASP1, BCAT1, BCL2, BMP2K, BOLA3, BRWD1, CA1, CALM2, CAPN6, CCNB1, CCNG2, CCR1, CD24, CDC42SE1, CDH11, CDYL, CFAP68, CHPT1, CHST12, CITED2, CLMP, CMYA5, COASY, COBLL1, COL5A1, COL5A2, COX6C, CREG1, CRH, CSTA, CSTB, CTNNBIP1, CTSB, CTSC, CXCL14, CYFIP2, CYP19A1, DAP3, DAPK1, DBI, DEPP1, DMAC1, DOCK5, DPP4, EFEMP1, EFHD1, EGFR, EMP2, ENO1, ENSA, ERG, EXPH5, FABP5, FADS1, FBXL5, FGD4, FHL1, FKBP11, FRAT1, GAS1, GGH, GIGYF2, GJA1, GLB1, GLRX2, GLUL, GPR157, GSDMB, GTF2H5, H2AZ1, HAPLN1, HBB, HBD, HBE1, HECW2, HINT1, HMGN3, HOMER1, HSPE1, IDH1, IDO1, IL1R2, IL6ST, JPT1, KCNE3, KIF2A, KLF2, KREMEN1, LDB1, LDB2, LDHA, LDLR, LGALS3, LMO2, LPL, LY96, MAGED1, MAN1A1, MAN2A2, MAP4, MARVELD1, MC1R, MCM6, MCPH1, MEMO1, MICOS10, MKNK1, MME, MMP19, MMRN2, MOB3B, MRPL40, MRPL51, MRPS21, MRPS33, MRPS9, MTMR4, MUC15, NAP1L1, NBN, NDRG2, NEB, NOTCH4, NPL, NRN1, OAT, P3H1, P4HA1, PACSIN3, PAPPA, PCK2, PCOLCE, PECAM1, PGAP3, PHYH, PLAC8, PLAU, PLCL2, PLEKHA6, PLOD2, PMS2, POLR2G, POP5, PPL, PPM1H, PPP3CA, PRDX2, PRDX4, PRKCA, PRKD3, PSMG1, RAB31, RAB3B, RAP2B, RASAL2, RASGRF2, RBMS1, RDH13, RGL2, RGS10, RND3, RORA, RPL12, RPL13, RPL26, RPL31, RPL35A, RPL36AL, RPL6, RPL7A, RPS10, RPS15A, RPS2, S100A10, SAT2, SERPINF1, SERPING1, SESTD1, SFRP1, SKP2, SLC23A2, SLC24A3, SLC2A10, SLC35D1, SLC7A2, SNRNP25, SORT1, SOX4, SPIRE1, SPON1, SPP1, SPRY4, SRPRB, SRSF5, STC1, STK17A, SVEP1, TCF7L2, TENT5A, TMEM14A, TMEM43, TPGS2, TPM1, TRIM45, TUB, TUBB, UBASH3B, UGDH, UNG, UQCRB, USP6NL, USP9X, VWA5A, WARS1, WDR1, XPC, ZBTB18, ZNF256, ZNF703, ZNF91
Column: pone.0003905.s002.xls-Suppl_Table_IIb-Unnamed_0

Paper: PMC2592700
